Paper: PMC9351070
Gene lists read by software from the paper's tables and supplementary files (Rummagene). Names were converted to human gene symbols, whatever the organism studied; row order is not kept.

Column: 13287_2022_Article_3022.nxml--Unnamed_0
Caption: cells within engineered cartilage constructs by grinding the constructs with motorized pestles (Fisherbrand, cat #**1**)  Primer sequences for qRT-PCR analysis of gene expressionRPL13ACOL2A1ACANSOX9MMP13ADAMTS4ADAMTS5INOSPTGS2
Genes (8): ACAN ADAMTS4 ADAMTS5 COL2A1 MMP13 PTGS2 RPL13A SOX9
